Paper: PMC11702578
Gene lists read by software from the paper's tables and supplementary files (Rummagene). Names were converted to human gene symbols, whatever the organism studied; row order is not kept.

Column: media-1.pdf-1-Human_Gene_Symbol
Genes (24): LTBP2, SGIP1, POSTN, MXRA5, CCN2, TENM4, MEOX1, CILP, SMOC2, FN1, THBS4, PLCB4, NREP, FAP, ASPN, IL1RAPL1, MEOX2, RUNX2, IGF1, RUNX1, PDE5A, PALLD, AFF3, DDAH1

Column: media-1.pdf-2-Human_Gene_Symbol
Genes (11): FOS, LMNA, NLRP3, ELL2, ANXA1, SH3BP5, ZBTB16, EMP1, GLIS3, WASHC2A, CSGALNACT1

Column: media-1.pdf-3-FOSB
Genes (11): SRGAP1, SLC1A3, TFRC, PAPSS2, IGSF21, ARHGEF10L, SRGN, CPM, ACSL1, MAN1A1, NAMPT

Column: media-2.xlsx-Table_S4_Cytokine_Arrays-Unnamed_2
Genes (57): IL1RN, IL5, CX3CL1, CCL22, MMP3, IL11, IL2, CHI3L1, CFD, IGFBP1, IL10, MPO, IL3, EGF, CD14, IGFBP3, IL7, IL4, AREG, CXCL2, IL15, DLK1, CCL20, IL17A, CD93, MMP2, IL13, LDLR, CD160, CCL21, IGFBP5, IL27, CCL2, LIF, CXCL11, RBP4, CCL17, TNFSF13B, CRP, CCL19, HAVCR1, IL6, HGF, VEGFA, CD40, CXCL9, CXCL13, IL22, CXCL10, PCSK9, GDF15, CCL5, IGFBP6, CXCL1, DKK1, CXCL16, MMP9

Column: media-2.xlsx-Antibodies-Target
Genes (7): PECAM1, PDPN, JUP, FAP, CD68, CCR2, PTPRC
